Source: Rummagene, which extracts columns of genes from supplementary tables. Genes are given as human symbols even where the study used another organism, and not in the table's order.

Genes (5): FH, FMOD, MTR, NFASC, TF
Column: srep21597-s5.xls-Sheet1-Unnamed_6; srep21597-s5.xls-Sheet1-Unnamed_13
Caption: Supplementary Sheet S4

Paper: PMC4748267
